Paper: PMC9094747
Source: Rummagene, which extracts columns of genes from supplementary tables. Genes are given as human symbols even where the study used another organism, and not in the table's order.

Column: elife-76887-supp1.xlsx-Suppl_Table_1_-_DE_of_all_myoki-Supplemental_Table_1_DE_statistics_for_myokines_based_on_sex
Caption: secreted proteins (74%) showed no difference in expression between males and females (Figure 1C, **Supplementary file 1**)  DE statistics for myokines based on sex
Genes (1757): HVCN1, SLPI, CHRDL2, ST6GALNAC3, GALNT1, CRISP3, SCIMP, SIAE, FUOM, PDCD6IP, GREM1, GBGT1, SLAMF7, HNRNPA2B1, COL22A1, SMOC2, TINAGL1, LRRN4CL, PLA2G12A, HTRA1, MATN2, CES4A, OSTN, SERPINB5, SRPX2, THEM6, RSPRY1, OGN, TMEM107, KTN1, TFPI2, MR1, MFAP4, MMP24, TMEM81, IL11RA, COL6A6, ALK, COL4A1, TGFA, QPCT, LAMA3, CASP12, ITGA5, EGFLAM, SCGB2B2, BCHE, IMPG2, WFIKKN2, C1R, HSD17B7, LRG1, CD164, PTN, FGFR2, EMILIN1, WNT5A, YBX1, LILRA5, CFB, TNFSF10, LAMC3, JAM3, LEPROTL1, PXYLP1, TMEM41A, IL33R, ERAP1, CRELD2, LCLAT1, DDRGK1, WFDC1, GPC4, FUCA2, ST3GAL2, NUDT9, CGREF1, ENTPD6, MFGE8, ATG16L1, MBTPS1, TEX261, S100A12, CDH16, IL27RA, SLMAP, ADAMTS15, MMP14, CSF2RA, HSD17B13, FAM180A, PGC, SCN1B, C6orf89, RTN4R, IGFBP2, CRIPTO, FGFR4, TMEM119, SIGIRR, DEAF1, YME1L1, CHID1, PRSS23, PRLR, CXCL14, SERPING1, NBEAL2, ITGAV, IL17D, CRELD1, PCSK1N, APH1B, CLDND1, FGF10, TXNDC15, HEPH, TMED4, CNTN4, ERFE, FGFRL1, AMY2B, PNKD, CHPF2, BMP2, VWA2, SNX24, C16orf89, BMP7, ERP29, HMGB1, OVCH2, FOLR2, SLIT2, RMDN2, CCL5, CDH2, ADCK1, CNPY2, DAG1, DHRS13, POMGNT1, TF, IGFBP4, PKDCC, AGRN, GHITM, TMEM204, LAMA4, IL17RB, CHL1, PTGDS, SPATA6, P4HA2, IL4R, IL20RA, CGA, SIGLEC11, TNFRSF10B, AIF1L, TSPAN13, ADAMTS19, TMEM132A, CHI3L2, TMEFF2, TMEM25, ADIPOR2, PKD1L1, CSF3, ITGAL, PRCD, GPHRA, GPC1, MPEG1, PIGO, LAMC1, GARS1, GP2, SFTPC, PRTN3, WNT10B, C1GALT1C1, KL, TGFB3, DHRSX, MUC6, TNFRSF10D, C1QA, LINGO4, ANG, NRG4, CCL16, DHRS11, EFEMP2, HPSE2, C3, TNFRSF21, CPB1, FSTL3, CST6, LRIG3, JCHAIN, COL11A1, S100A9, FAM131A, GFRA3, CYP4X1, LACTB, SDF2, TMEM59, SNED1, TPSD1, FBLN2, ADM5, UQCC3, BMP6, TMX1, OLFML1, TBL2, METRNL, FCHSD1, CD59, XDH, AEBP1, ECRG4, BMP4, TGFBR3, PROS1, VWA1, CBLN4, THSD4, CCL14, CCL4, DNASE1, CHGA, MTCL2, PMEL, SHISA2, PCYOX1, HSD17B14, FCMR, SLC35E3, PDGFC, GLT8D2, NCEH1, APLN, CXCL3, C9orf72, FGL2, HSPG2, TNFSF13, PTEN, HRC, NETO2, SEC11C, ADAM33, EMC7, COL4A4, REG1B, CNIH1, TMEM181, VASH2, OLFM1, ADAMTS6, BCAP31, SCUBE3, CPA1, FFAR2, IL21R, CTSV, FREM1, LEPR, LILRB1, MMP25, COL8A1, COQ10A, IL1RN, C1QB, PINLYP, ADAMTS16, SPOCK1, NUCB1, ANOS1, LGALS3BP, AMH, PDIA6, TMEM130, MUC4, STARD3NL, RIC3, CTRC, CYP20A1, PRRT3, TNFRSF10C, CR1, TMED7, COL5A1, FCER2, FGF13, LGI2, MESD, CTSD, ADGRL4, C1QTNF4, SLAMF6, TSPAN6, CYB5D2, ASIP, SEMA3F, PRSS35, SERPINE2, GPN3, TMEM9B, TXNDC16, NRG2, GPAT3, PNPLA2, SLIT3, NOTUM, DBH, DNAJC10, SLC44A3, FABP5, F13A1, LY6K, ADAM9, SCARA5, CFD, ANXA2, CDH19, SDC2, LIPF, CCL8, P3H1, POGLUT1, PODNL1, FAP, CRB1, FXYD5, PRADC1, DPP7, PXDNL, MMP19, FANK1, C1QC, PCSK6, COL9A3, MTCH1, PCDHB10, ACSL5, FGFBP3, CD160, CPAMD8, ENTPD5, STAB1, SERPINF1, MYOC, APOL1, KRTCAP3, SEMA3A, TNXB, GALNT2, RDH14, COL4A5, ISG15, SUFU, ANGPTL5, TNFRSF19, EGFR, DGLUCY, HAPLN2, DIPK2B, SFRP4, IL17RC, ELAPOR1, LRRC4, LAMA1, GDNF, CSF1, SFTPD, PLXNB1, TNFRSF11B, MAN2B2, TMEM178A, SHISAL2A, IL1RAP, EMCN, VCAN, CSTA, ZBED3, LRRC3, TNFSF14, HLA-A, FICD, SIL1, FBLN5, OAS1, LYG1, IL4I1, CP, IL6ST, CLEC14A, CLEC1A, LNX1, NUCB2, COL21A1, PRSS2, LRRC39, CLN5, CDAN1, GALNT14, ADAMTS17, SCGB1D2, TOR2A, LRRTM4, APOO, TPP1, CXCL1, ITFG1, ADAMTS3, NBL1, SBSPON, CHST9, ST3GAL4, OVCH1, ANGPTL1, MST1, NRP1, NRN1L, P4HA3, GOLT1B, HILPDA, ENOX2, ST3GAL1, GLT8D1, FKBP14, TNFSF12, GALNT15, PODXL2, ARMCX3, DPT, EVA1A, LILRA2, IL7R, PXDN, FAR1, SCUBE1, WNT9A, ARSI, SAA2, NLGN4X, FJX1, GATD1, SMC3, PRL, NGF, WASL, SPESP1, OMD, APH1A, C7, FGA, TSPAN15, CNPY3, ABHD18, SPOCK3, ENAM, LAMB1, C1QL3, PLXDC2, MRI1, CXCL9, ARTN, S100A8, FAM174A, CD63, ANO8, PDCD1LG2, PIGS, CD300LG, COL25A1, NAA60, DLK2, IL13, CCDC126, SSC5D, ADAMTS12, SEL1L, CLEC4E, DNAJB9, TOR1B, PSPN, MFSD2A, CALU, MUC1, BLTP2, HSPA1A, CSMD1, SPCS3, MISO1, DKK3, IDE, STMN3, VOPP1, MIF, PROK2, CD14, IL20RB, FNDC4, TMC2, HSP90B1, BOLA3, GPC6, CILP2, FKBP11, BMP5, FAM180B, FGG, LRRN3, TIMMDC1, TMEM43, ADAMTS5, PRSS53, R3HCC1L, IGSF10, BSG, SPX, LY6G5C, ADGRB1, GASK1B, B4GALT7, MANSC1, UXS1, COL4A3, PAMR1, CCL27, NTF4, VEGFD, EVA1C, TMEM161A, CHSY1, HYAL3, SEMA4B, B3GALNT1, CPXM1, NMB, CLEC11A, PROK1, ANGPTL7, FLRT3, GREM2, ITIH4, C5, NGRN, RNLS, C17orf58, TMEM9, MUC5AC, RELN, ANKRD36, AZGP1, LGALS1, APOB, MASP1, CRIM1, SPOCK2, QSOX2, CHAD, ECM2, SLC17A5, MEGF9, QSOX1, EMILIN2, VWA5B1, APOM, EREG, SLC49A3, NRP2, MGAT5, BCAR3, UCN, ABO, CEACAM1, ARSJ, IL15, LNPEP, DNER, PPIB, FGF9, MMP2, ADAMTSL3, ENDOD1, ENPP1, SAA4, AIMP1, PRSS27, IFI30, DRAM2, DCN, AGGF1, FCGR3A, RNPEP, IL25, ADAM28, SUMF2, ENKD1, CCNL1, TMCO1, KRTCAP2, LYZ, SUSD4, NTN1, MMP16, GNRH1, NXPH4, CST3, VIP, VASH1, SDCBP, FMOD, SFT2D2, DHRS7C, TMX4, SLC25A14, A2ML1, MDK, TSKU, ADGRA3, YIF1B, A2M, EPOR, PTGDR, C4B, FGFBP2, HCST, SCT, ULBP2, DCD, RNASE4, ASPN, ENPP3, PNLIPRP2, CXADR, SCUBE2, SERPINA1, GLT1D1, SIGLEC9, PRSS8, TAFA2, SMOC1, TMEM143, RNASE7, TREM1, SLC35A5, PAPPA, COL28A1, SLC9D1, SDF2L1, PIBF1, ACP6, CCL21, COL12A1, TMEM50B, SEC13, ADAMTS9, COL6A2, ITLN1, CD40, THNSL2, ACE2, B3GNT9, ZP1, THSD1, OLFML2A, VKORC1, NLRP3, PIGT, IBSP, ATP13A5, EDEM2, IGFALS, COL14A1, PROM2, ODAPH, DERL1, LYPD5, CXCL16, ERVH48-1, SEZ6L2, PEF1, GLIPR1L1, LRRN1, GRAMD1B, EYS, ADA2, C6orf120, BOC, CCN4, SLIT1, TMT1B, THBS4, CD9, CLU, STX1A, PCDHGA12, S1PR3, ZG16B, LCN10, MGAT4B, ITGA10, COL15A1, DPP4, DSCC1, ALKAL2, IL24, FBLN1, CCN3, PLAUR, LGR6, IGFBP5, CDCP1, ADAMTS7, BGN, PDZD11, COMP, APMAP, SLC22A15, BDH2, ECM1, TEK, ART5, RNF5, NPTX2, APOC1, SAMD1, GNE, IGSF1, ENPP5, CD99L2, CORIN, PRXL2A, LYPD3, COL3A1, ADAMTS10, LOXL2, FGF7, ADAM23, VWA3A, ADAM12, CES3, XYLT1, SFRP1, COL6A1, PET117, ITIH5, NELL2, ZDHHC9, GFER, NSUN2, ADAMTS13, SNORC, IL18BP, VSIR, EBI3, GDF15, PCSK2, IGFBP3, SH2D3C, GDF7, SYNGR2, CPVL, CDHR5, TNFRSF1A, SEMA4C, CHADL, SEMA4D, CTRB2, THBS1, C1QTNF7, GSDMD, TNFSF13B, APLP2, A1BG, SPINK5, TXNDC5, LRSAM1, NDUFB11, SLC29A3, PI16, SIDT2, GZMA, ITIH3, MAPK14, ERP27, TMUB1, SLC25A25, NCAM1, MUC20, PLA2G1B, SCG2, ADAMTS2, VASN, B4GALT1, SLC25A27, COCH, LTA, TUFT1, CTHRC1, UNC5B, VMO1, RIPK2, ANXA1, DHRS4L2, PLA1A, LAD1, EDA, NPPB, TLL2, GH1, SERPINC1, BMP8B, ITGB2, OTOGL, RARRES2, ADAM17, CALCOCO1, CD177, MUC21, TNFRSF18, ABHD15, BTNL9, PCYOX1L, POSTN, IL17RE, LCN8, MINPP1, KLKB1, FXYD4, ESM1, FXYD6, TMEM108, IFIH1, KITLG, NPNT, PCSK5, ADAMTSL5, CRLF1, VAPB, ADCYAP1, CCN1, GBP5, MAGT1, PEBP4, LTBP4, PIGR, COL9A2, CD6, RNF43, BACE2, TNFRSF14, CX3CL1, FCGBP, TOM1, ABRAXAS1, SH2D3A, HHIP, NOTCH2NLA, CBLN1, CEL, STK32B, MMRN1, FAM24B, SLITRK2, GFOD1, SHISA4, FBN1, DPEP2, RCN1, TGFBI, FN1, SFTPA1, CD8A, FIBIN, LEAP2, ASGR1, TDRD10, CDNF, AGPAT3, NIPSNAP3A, SBSN, CHIT1, MMP27, HLA-DRA, LIF, PLA2G5, LRRN2, FUT8, NENF, LYVE1, RMDN3, BCAP29, CYB5R1, FURIN, NID1, COL8A2, IGF2, DMKN, ISLR, ITIH2, SEMA3C, SLC60A1, COPA, APOL6, IL6R, INTS1, ALKBH7, WFIKKN1, CYP4Z1, TEX264, HMGB2, MUC7, CRHBP, PANX1, CDH24, CHGB, ECEL1, VWA7, GINM1, SEZ6L, SERPINF2, FCRLA, NAMPT, HMCN1, CTF1, BRD9, PCOLCE, CPQ, IGF1, LGI3, CHRD, MATN3, SFPQ, HSPB6, MMP9, TWSG1, CD320, VEGFB, FGF18, SMPDL3A, LUM, TRHDE, CPED1, IL33, NAXE, ST6GAL1, SEMA3G, CA11, C1orf54, SFRP5, PLAU, TMEM123, SLC30A5, ZDHHC15, NPPC, ADAMTSL4, KRTDAP, FGF6, C1QTNF6, PTHLH, BAIAP2L2, AGT, ADGRE5, SUSD1, GOLGA7B, PRSS1, ADAMTS18, VWC2, EXTL2, CD163L1, P4HB, SERPINI1, TG, POGLUT3, EDIL3, SRGN, EPHA3, MPZL3, DNASE1L2, SMIM20, SEMA6B, COL4A2, ORM1, PTCH2, THSD7A, GPC2, TIMP1, HSD11B1L, IGFBP7, COL27A1, OLFM2, TMT1A, LCN12, CD163, RDH10, PCOLCE2, PRG2, THPO, HLA-E, ABHD14A, GNPTG, CRTAP, TIMP2, C1QTNF1, IL18R1, GPC3, PLXNA2, ERLEC1, INHBB, MMP28, F8, SELENOP, COL20A1, MAPT, CCDC3, VTN, ERO1A, MOXD1, IGIP, NTM, LCN6, LOXL3, IGSF8, SFRP2, BGLAP, LIN7B, MAN1B1, WNT3, TUB, LRRC8A, PGAP1, CHST12, CTRB1, PVR, SPACA6, F11R, ST3GAL5, WFS1, VSIG2, ACP3, POMC, MMP17, PLA2G7, SFTPB, NPFF, CDH23, FKBP7, TMEM234, ASAH1, CORT, IL34, ARSG, ADAM10, BOLA1, APOE, BTC, ZDHHC24, ADAM32, LGALS9, GNLY, PAOX, SNX25, FCRLB, PCDHB13, EFNA4, ACRBP, COL1A1, ELN, TNFRSF25, CXCL12, IL6, GASK1A, TMEM161B, FNDC5, TXN, SOD3, LBP, PRR4, MMP3, CMA1, FLRT1, CLCF1, GLB1L, GPX7, LCAT, HDGFL2, LAPTM4A, APOA1, RNASE1, ST3GAL3, UCN2, TMUB2, CUZD1, SORD, RNASE6, ST6GALNAC6, TMEM230, ZP3, COG7, METRN, ITGA7, CRP, SPARCL1, RELL2, ARSK, SPINK1, TMIGD3, LPL, CTSL, SSC4D, CRYAB, TMEM98, NXPE3, MYADM, PON3, MUC5B, TFF3, VSTM4, FBLN7, CSF3R, LAMA5, PRSS36, FGF22, GABBR1, SFTPA2, HRCT1, HTRA3, PI15, IL16, CXCL8, ADAMTSL2, LRRC17, DIPK2A, COL6A3, PTX3, COL19A1, NEGR1, SIGLEC10, BTD, C1QTNF12, TNC, KLK11, NXPH3, CHRDL1, ANGPT1, OLFML3, LGI1, KLK10, CXCL2, CCL13, WFDC2, SERPINB1, SORL1, ISLR2, TTC14, LEFTY2, INHA, KARS1, IL1R1, HSD17B11, GHRL, PRG4, CKAP4, PLTP, CPA2, LRRC4C, SELENOT, FBN2, LRFN3, FAM3A, PENK, DOLK, NRROS, CDC45, MXRA5, NRCAM, SCPEP1, ENDOU, ADAMTS1, TLR9, BMPER, SMOX, TNFRSF1B, ADAMTSL1, NPPA, DHRS7, TGOLN2, SCRG1, TMEM52, ARFIP2, PRF1, WDR82, BAG6, VIT, PDGFRL, CCL28, GDPD5, C1QTNF3, MPZL2, MUC2, TNMD, IFNLR1, ZDHHC16, MIA, CASP4, TXNDC12, AOAH, ADM, GPLD1, CEACAM19, GPN2, VEGFC, SEMA3E, ENOX1, DKK1, FAM20A, HPX, LAMB4, GDF10, PIANP, GPX3, PGA5, EDN3, EFNA1, SGCE, PLA2R1, MAMDC2, TAFA5, LAMA2, TGM2, DKK2, PZP, PRKCSH, DHRS4, IL17RD, ADAMTS14, FGF1, CBLN3, ANGPTL8, IFNAR2, DHRS3, PGA3, ALG1, PLIN2, OLFML2B, EMILIN3, NOG, ADAMTS8, F3, TMEM182, CST7, MFAP2, PAPPA2, BTNL8, AMY2A, PDGFB, STEAP2, EGFL7, TM9SF3, ACAN, SEMA3D, RMND5B, ADIPOQ, ECE2, EPHA7, APOL4, CALR, CHPF, FAM3C, CHODL, SFTA2, WNT5B, MXRA8, LRP10, ATRN, AKR1B10, PDZD2, SARAF, COMTD1, PARM1, GPAT4, SPON2, ATRAID, PIGU, ADGRG5, SLC68A1, PDGFA, VWF, C17orf67, SIGLEC1, COL7A1, CELA2A, RAET1E, C1RL, CLEC3B, SUMF1, EPDR1, CCDC134, HP, CADM3, DEFA3, DEFB124, FLRT2, INHBE, LGI4, MYDGF, PLAC9, LEP, CCL2, PTOV1, ALB, NID2, ANGPTL2, COL17A1, ITGBL1, SLC27A3, HLA-DRB1, TCTN1, PAM, TFRC, NPC2, FCAR, PTPRZ1, TMEM231, RSPO3, CEACAM16, CREG1, C2orf69, CXCL11, FCGR3B, NTNG2, PRELP, PIGG, NICOL1, PPIA, DBI, C1QBP, ITGB1, EMC10, B3GAT1, SPON1, CNPY4, PERP, C1QTNF2, LRRC28, RNF213, SMPD1, B2M, LRRC70, IGFBP6, SCG5, MFAP5, DHRS9, DPY19L2, APP, NPIPB15, C4A, SNCA, C1QTNF9, GPNMB, CGB7, GFOD2, PNLIPRP1, VEGFA, TULP3, ALG2, SCN2B, LINGO1, FCN1, GZMB, LOX, ABI3BP, ANKH, BMP3, ITM2A, FNDC3B, NODAL, TNFRSF6B, GDPD2, BTN3A3, DNASE1L3, ITM2B, IL18, GGH, PILRA, SLC35F5, HLA-G, RNASET2, F10, HHIPL1, CLEC7A, EGFL8, BMP1, TMED3, FRZB, FBN3, TGFB1, SLC35F6, CTSK, PNLIP, LRRC8D, VWC2L, SDC4, MELTF, LCN2, HBEGF, BMP8A, F5, NRM, SPINT1, CFAP36, LAYN, FAS, IL1R2, ESAM, IMPG1, FLT1, HLA-C, TPSB2, FST, CRISPLD2, EFEMP1, XYLT2, CHI3L1, PRSS12, GOLM1, FLT3LG, CLEC4G, SFN, MEGF6, LAMB2, NLRC4, MSRB3, MSTN, NCSTN, VTCN1, GAS6, MPZL1, ANGPTL4, TMED5, CXCL10, WNT10A, FGF21, C15orf61, SHBG, ERLIN2, NDFIP1, PDGFD, CFI, SH3BP5L, B4GALT4, LY6G5B, FBXO8, DEFB1, SLAMF1, CD8B, LAMB3, PLXDC1, ITIH6, BSDC1, MUC3A, LIFR, CLDN18, SEMA4A, IL15RA, LTBP3, CKLF, CCN2, SVBP, TMX2, MET, SIGLEC14, CPXM2, LRRC3B, ST6GALNAC1, ANGPT2, FAM20C, ERBB3, LOXL1, GNAS, CETP, GOLM2, HDGF, CEMIP, FGFR3, SPRTN, RETSAT, CACFD1, CD276, TPSAB1, SAA1, APOOL, RDH13, IL32, MAMDC4, SPP1, LAMC2, TLR8, FSTL4, COL4A6, GLDN, IFI35, STC1, PKHD1, JAML, PLOD3, VWCE, TAOK2, GNPTAB, TIMP3, GSN, EPHB6, MRPL55, PGF, KDR, TFPI, PAPLN, CANT1, GDF11, LRRC20, IL31RA, REG1A, MGP, KIF7, GRN, GLB1L2, WNT4, CWC27, NHLRC3, TCN2, NLGN1, FSTL1, CLMP, LGALS3, FCN3, FGB, LRRC8B, ROBO4, SEC11A, MIA3, ICE2, CCDC80, PRSS3, TGFB2, FAM151A, PPT1, ACSF2, PCSK4, HABP2, NECTIN4, ACHE, TMEM205, OSTM1, MAT2B, WNT11, PLXNA4, TINAG, PSAP, INHBA, IHH, ITGB3, C2, LMBR1L, HAPLN3, HSPA5, RCN3, DLL4, WLS, ANGPT4, DNAJC3, APOD, KLK3, ALCAM, CLDN1, COL5A2, CD209, DLL1, VPREB3, GRAMD1C, IZUMO4, NDNF, HEG1, FAM151B, CPE, GPX8, LTBP1, KAZALD1, SERINC1, SECTM1, HGFAC, S100A13, NAPSA, TCTN3, LY96, LOXL4, COL18A1, PODN, CTSB, CFP, ITGA4, COL24A1, SEMA5B, C14orf93, MGAT4A, LEFTY1, CHST8, DNAJB14, TSLP, COL5A3, ADGRF3, LMAN2L, JAM2, SPHK2, CNTNAP3, COL11A2, HPSE, HMCN2, DNAJB11, TIMP4, TECTA, CCN5, LRRC25, PLA2G15, COL1A2, SPINK2, ADIPOR1, GPI, SLC39A9, SERPINA5, FGF2, TMEM50A, NTF3, SLURP2, SDC1, NMI, ERP44, TLL1, PHYHIPL, WNT6, CCER2, MANF, NTN4, OLFM4, IL17RA, STC2, SEMA3B, SERPINE1, LCN15, LTF, AGER, EDN1, CYP4F12, PLAT, HPR, LIPG, PGAP3, TMED2, C11orf24, COL16A1, SPATA20, DNHD1, SULF2, FKRP, C1orf159, PSAPL1, ZDHHC11, CILP, KRT10, ENPP6, LAG3, VSIG4, MMRN2, CTSS, CYP2S1, POGLUT2, SERINC2, YIPF5, DHRS7B, MASP2, TMED6, SLC61A1, CPA4, BDNF, TSPAN12, HLA-B, SVEP1, SHC4, COLEC11, CRISPLD1, PCDH12, ENPP2, DMBT1, HS3ST2, DGAT2, FLT4, CLASRP, CCBE1, ADGRG1, PPIL1, CA14, HYAL1, MEGF11, GBP1, SPARC, HSP90AB1, ENHO, CD200R1, CSGALNACT1, ZDHHC4, ADPGK, RBP4, CFH, ATP13A4, ASAH2, SEC22C, CRTAC1, S100A4, WNT2B, OSCAR, GDF9, DDR1, TSPAN18, C6, MMP11, ANTXR2, CHST14, NECTIN1, ACE, AGPAT4, CLPS, ADAMTS4, GLMP, CD55, EMID1, PPCDC, C8G, LRP8, PLA2G2A, GHR, EDA2R, KCP, LTBP2, LRCH3, BCAN, ISM1, SERPINA3, FAM20B, FNDC1

Column: elife-76887-supp2.xlsx-type_by_markers-Unnamed_12
Caption: (Figure 3—figure supplement 1) to capture a majority of established cell populations across individuals (**Supplementary file 2**)  Cell type marker genes used
Genes (30): CD247, SAMD3, ALOX5AP, GZMH, GZMM, FGFBP2, PTPRCAP, MYOM2, PLEK, CORO1A, DOK2, FCGR3A, PYHIN1, CD7, NCR3, TYROBP, FASLG, HOPX, PRF1, ITGB2, CD160, IL2RB, PTPRC, CD69, CCL5, PLAC8, LCP1, CLIC3, XCL2, HCST

Column: elife-76887-supp2.xlsx-type_by_markers-Unnamed_14
Caption: (Figure 3—figure supplement 1) to capture a majority of established cell populations across individuals (**Supplementary file 2**)  Cell type marker genes used
Genes (19): LMOD1, SLIT3, MAP3K7CL, FRZB, ITGA8, CASQ2, PTN, CCDC3, FBXL13, NET1, PHLDA2, ACTG2, ENTPD3, SLC38A11, CNN1, RCAN2, RGS16, PPP1R12B, MYLK

Column: elife-76887-supp2.xlsx-type_by_markers-Unnamed_18
Caption: (Figure 3—figure supplement 1) to capture a majority of established cell populations across individuals (**Supplementary file 2**)  Cell type marker genes used
Genes (26): CSTA, MPEG1, IFI30, CSF2RA, FPR1, RNASE6, STXBP2, SPI1, SERPINA1, PILRA, IL1B, CFP, BCL2A1, S100A12, APOBEC3A, CYBB, TNFSF13B, MS4A6A, LILRA5, MS4A7, RGS18, CXCL8, JAML, C5AR1, RGS2, HCK

Column: elife-76887-supp2.xlsx-type_by_markers-Unnamed_20
Caption: (Figure 3—figure supplement 1) to capture a majority of established cell populations across individuals (**Supplementary file 2**)  Cell type marker genes used
Genes (17): BTLA, FCRL1, ADAM28, HLA-DOB, FCRLA, BANK1, FCRL2, CD180, BLNK, IGLL5, GAPT, TCL1A, JCHAIN, VPREB3, BCL11A, CD79A, FCER2

Column: elife-76887-supp2.xlsx-type_by_markers-Unnamed_22
Caption: (Figure 3—figure supplement 1) to capture a majority of established cell populations across individuals (**Supplementary file 2**)  Cell type marker genes used
Genes (25): RELN, ANK3, SPP1, S100B, ERBB3, SPTLC3, BCAS1, PRRG4, PMP2, PLP1, SFRP5, CDH19, MLIP, DRP2, PRX, PAQR6, LSAMP, MIA, PLEKHB1, H2BC21, CYB5R2, MT3, SNCA, KCNJ10, GLDN
